Paper: PMC10806731
Gene lists read by software from the paper's tables and supplementary files (Rummagene). Names were converted to human gene symbols, whatever the organism studied; row order is not kept.

Column: mmc1.pdf-0-Gene; mmc2.pdf-8-Gene
Genes (9): ACTC1, BRCA1, BRCA2, LDLR, MYBPC3, MYH7, RYR1, SCN5A, TNNI3
